Gene lists read by software from the paper's tables and supplementary files (Rummagene). Names were converted to human gene symbols, whatever the organism studied; row order is not kept.

Genes (15): C3 POLR3E CDK5RAP1 C4A PLAC8 C6 NUCLEOLIN C12orf57 C2 SUPT20H C7 BBS9 C9 C5 POLR3F
Column: RA-014-D3RA05173K-s001.pdf-6-Atom_1

Genes (12): NUCLEOLIN C12orf57 C6 CDK5RAP1 SUPT20H POLR3F C9 C4A C7 C2 C3 PLAC8
Column: RA-014-D3RA05173K-s001.pdf-7-Atom

Genes (9): C7 C12orf57 PLAC8 C4A C2 C5 POLR3E C6 SUPT20H
Column: RA-014-D3RA05173K-s001.pdf-7-Atom_2

Genes (11): CDK5RAP1 C3 C2 C5 NUCLEOLIN POLR3F PLAC8 SUPT20H C4A C6 C7
Column: RA-014-D3RA05173K-s001.pdf-9-B

Genes (19): C5 BBS9 C6 PLAC8 SUPT20H NUCLEOLIN POLR3F C9 POLR3G CD82 C12orf57 C4A C2 C3 CKLF POLR3H MIEN1 C7 TBL1XR1
Column: RA-014-D3RA05173K-s001.pdf-11-Atom

Genes (17): PLAC8 BBS9 POLR3E SUPT20H IFIT1 POLR3H TBL1XR1 C5 C7 C9 C6 C3 C12orf57 C2 C4A NUCLEOLIN CNOT11
Column: RA-014-D3RA05173K-s001.pdf-15-Atom_1

Genes (13): NUCLEOLIN C4A C9 BBS9 SUPT20H IFIT1 C6 C3 C2 C5 C12orf57 PLAC8 C7
Column: RA-014-D3RA05173K-s001.pdf-17-Atom

Genes (11): C3 PLAC8 C4A BBS9 C7 C9 SUPT20H C6 C12orf57 C2 C5
Column: RA-014-D3RA05173K-s001.pdf-17-Atom_1

Genes (9): C2 C9 C4A C6 C7 BBS9 C5 PLAC8 SUPT20H
Column: RA-014-D3RA05173K-s001.pdf-17-Atom_2

Genes (8): C5 C6 C4A C12orf57 C9 C3 C7 C2
Column: RA-014-D3RA05173K-s001.pdf-20-A; RA-014-D3RA05173K-s001.pdf-20-B

Genes (10): SUPT20H C9 C4A C5 C2 C3 C6 C7 C12orf57 NUCLEOLIN
Column: RA-014-D3RA05173K-s001.pdf-20-C

Genes (12): C2 C6 BBS9 C5 C7 C9 C4A C12orf57 SUPT20H C3 NUCLEOLIN TBL1XR1
Column: RA-014-D3RA05173K-s001.pdf-20-D

Genes (11): POLR3E SUPT20H POLR3F POLR3G CNOT11 MIEN1 CD82 C2 POLR3H C12orf57 CKLF
Column: RA-014-D3RA05173K-s001.pdf-22-C

Paper: PMC10855021
